Paper: PMC11840074 (part 1 of 3)
Gene lists read by software from the paper's tables and supplementary files (Rummagene). Names were converted to human gene symbols, whatever the organism studied; row order is not kept.

Column: 41467_2025_56848_MOESM4_ESM.xlsx-Sheet1-Data_S1_List_of_differentially_expressed_genes_in_Aymara
Genes (1878): AARS2, AASS, ABAT, ABCA2, ABCA3, ABCB8, ABCF1, ABHD12, ABHD13, ABHD14B, ABHD16B, ABI2, ABL1, ABLIM1, ABLIM3, ABRAXAS2, ABTB1, ACAD11, ACAN, ACBD6, ACKR4, ACSS2, ACVR1, ACVR1C, ACVR2B, ADAM12, ADAM20, ADAM22, ADAM8, ADAMTS10, ADAP1, ADAT2, ADCY1, ADCY3, ADCY9, ADD2, ADGRF3, ADHFE1, ADRB1, ADTRP, AEBP1, AEN, AFAP1, AFF3, AFG2A, AGAP2, AGAP6, AGBL3, AGK, AHDC1, AHI1, AHNAK, AHR, AKAP1, AKAP6, AKT1, AKT1S1, ALDH4A1, ALDH9A1, ALS2CL, AMACR, AMD1, AMER1, AMFR, AMIGO2, ANGEL1, ANGPT1, ANGPTL6, ANK3, ANKDD1A, ANKMY1, ANKRD13B, ANKRD16, ANKRD28, ANKRD36B, ANKRD36C, ANKRD39, ANKRD40, ANKRD61, ANKS3, ANO8, ANO9, AP3M2, APBA2, APBB1, APBB3, APMAP, APOL3, APRT, AREG, ARF3, ARF5, ARHGAP35, ARHGAP4, ARHGAP44, ARHGEF28, ARHGEF9, ARID1A, ARID5A, ARID5B, ARK2C, ARL16, ARL4C, ARL6IP6, ARPC1B, ARPC3, ARPC4, ARPC5L, ARRB1, ARSG, ASH2L, ASIC3, ASPRV1, ASTL, ASTN2, ATF1, ATF7IP2, ATG14, ATG16L1, ATN1, ATOH8, ATP10A, ATP13A2, ATP13A3, ATP1A1, ATP2A2, ATP2B4, ATP6AP2, ATP6V0E2, ATP8B1, ATP8B2, ATRN, ATXN3, ATXN7L3, AURKAIP1, AUTS2, AXIN2, AZIN2, B3GAT1, B4GALT1, BABAM2, BACE1, BACH2, BAG3, BAIAP2L1, BCAP31, BCAS4, BCKDK, BCL11B, BCL2, BCL9L, BEGAIN, BEX2, BHLHE40, BICDL1, BID, BIRC2, BIVM-ERCC5, BLOC1S2, BLTP3A, BMI1, BMS1, BNC2, BNIP1, BOD1, BORCS6, BRCA2, BRMS1, BRMS1L, BTBD18, BTBD9, BTG2, BTG3, BUD23, C11orf42, C11orf71, C18orf32, C1D, C1orf35, C1orf56, C2orf92, C6orf47, CA1, CA11, CA5B, CAAP1, CABP4, CACNA1F, CACNA1I, CALD1, CAMK1G, CAMK2D, CAMK4, CAMSAP2, CAPN2, CARD11, CARD14, CASK, CASP9, CAST, CATSPER2, CBS, CBX1, CCDC107, CCDC126, CCDC134, CCDC18, CCDC180, CCDC184, CCDC50, CCDC6, CCDC66, CCDC71L, CCDC85C, CCDC88C, CCDC97, CCNB1IP1, CCND2, CCNE1, CCNP, CCNYL1, CCR4, CCR6, CCR7, CCT4, CCT5, CCZ1, CD151, CD160, CD19, CD2, CD22, CD247, CD28, CD2BP2, CD320, CD3E, CD3G, CD40, CD40LG, CD44, CD5, CD6, CD7, CD72, CD80, CD83, CD84, CD96, CD99, CDC14A, CDC25B, CDC25C, CDC34, CDC42BPG, CDH23, CDIPT, CDK6, CDKN1A, CDKN1B, CDON, CEBPA, CEBPD, CEBPG, CELSR2, CELSR3, CENATAC, CENPC, CEP126, CEP170B, CEP290, CEP295NL, CEP43, CEP78, CEP95, CFAP20, CFAP210, CFAP410, CFAP92, CFD, CFL2, CHADL, CHCHD3, CHD3, CHEK1, CHIC2, CHRM5, CHRNG, CHST2, CHST7, CIAO2A, CIITA, CISD1, CITED2, CIZ1, CLCC1, CLCN6, CLDN2, CLIC2, CLIP4, CLMN, CLN3, CLN5, CLTB, CLTCL1, CLU, CMTM6, CNOT12, CNOT9, CNPY3, CNTLN, CNTNAP1, CNTNAP2, COA7, COL4A6, COL6A1, COL6A2, COLQ, COMMD5, COPE, COPS7B, COQ10A, COQ8A, COQ8B, CORO1A, COX7B, COXFA4L3, CPTP, CRADD, CRCP, CREB1, CRIM1, CRIP2, CRIP3, CRK, CRLF1, CRLF3, CRTAM, CRTC3, CRY1, CRY2, CSF1R, CSNK1E, CSNK1G2, CSNK2A2, CSTB, CSTPP1, CTPS1, CTSW, CUL7, CUTA, CXCL6, CXCR3, CXCR5, CXCR6, CYB5R5, CYBA, CYBC1, CYCS, CYP4V2, CYP51A1, CYTH2, DBNDD1, DBNL, DCAF1, DCBLD1, DCHS1, DDB2, DDHD2, DDX19A, DDX20, DDX24, DDX31, DDX39A, DDX47, DDX51, DDX55, DEGS1, DEK, DENND11, DENND4C, DGCR6, DGKE, DGKH, DHCR24, DHRS13, DHRS3, DHRSX, DHX30, DHX35, DHX37, DHX57, DIS3L2, DISP1, DKC1, DKK3, DLEC1, DLG1, DLG3, DLGAP5, DMPK, DNAAF1, DNAAF9, DNAH14, DNAJB12, DNAJB13, DNAJB5, DNAJB7, DNAJC18, DNAJC25-GNG10, DNAJC27, DNAJC5, DNAJC9, DNAL4, DNHD1, DNM1L, DNMBP, DOCK10, DOCK9, DOK6, DOP1B, DORIP1, DPAGT1, DPH1, DPH7, DPP4, DPP7, DPP9, DRC2, DROSHA, DTX1, DTX3, DUSP10, DUSP23, DUSP5, DUSP8, DXO, DYNC1H1, DYNLL2, DYRK2, E2F4, EAPP, EBF4, ECHDC1, EDA, EDC3, EEF1A1, EEFSEC, EEIG1, EFHB, EHD4, EI24, EIF2AK3, EIF2B5, EIF3F, EIF4E3, EIF5A, EIF5A2, ELK4, ELMO1, ELOB, ELOVL1, ELOVL5, ELOVL6, ELP2, EMC1, EML2, EML4, EML5, EMP1, ENGASE, ENO2, ENOSF1, ENTPD6, ENTREP2, EOLA1, EP400, EPB41L2, EPB41L4A, EPHB4, ERCC5, EREG, ERF, ERFE, ERI1, ERI2, ERLIN1, ERP27, ERVFRD-1, ERVK3-1, ETS1, EVA1B, EVA1C, EVL, EXOG, EXOSC10, EXOSC2, EXOSC6, EXTL3, EYA3, EYS, EZH2, EZR, F2RL2, F3, F8, FAAH2, FAM117B, FAM120C, FAM131A, FAM153A, FAM167A, FAM174A, FAM20A, FAM217A, FAM220A, FAM222A, FAM222B, FAM229A, FAM32A, FAM3C, FAM43A, FAM53C, FAM89B, FAN1, FANCB, FARS2, FASN, FASTKD5, FBXL2, FBXO10, FBXO25, FBXO32, FBXO38, FBXO41, FBXO44, FCF1, FCGRT, FCHO2, FCRL1, FCRL3, FCRL5, FCSK, FEZ2, FGD1, FGFBP2, FGGY, FHIP2B, FHL1, FHL2, FIGNL1, FILIP1L, FIP1L1, FITM2, FKBP11, FKBP14, FKBP8, FKBPL, FKTN, FLI1, FLT3LG, FLYWCH1, FMN1, FMNL3, FNBP4, FOSB, FOXK1, FOXP4, FOXRED2, FPGS, FPGT-TNNI3K, FRMD8, FRMPD3, FTL, FURIN, FUT4, FXYD5, FYCO1, FYN, FZD3, G6PC3, GABARAPL1, GABBR1, GALNT12, GALT, GARIN4, GARS1, GAS6, GATA3, GCC1, GCN1, GCNT1, GDF11, GDPD5, GEM, GEMIN8, GFUS, GGA2, GGH, GID8, GIN1, GLCE, GLIPR2, GMPR2, GNAO1, GNAZ, GNB5, GNE, GNPTAB, GOLGA8A, GOLGA8B, GOLPH3, GORAB, GORASP2, GOSR2, GPAT2, GPER1, GPKOW, GPM6B, GPR162, GPR174, GPR18, GPR180, GPR27, GPR52, GPR68, GPR84, GPRASP1, GPRIN3, GRAMD2B, GRIN2C, GRK6, GRTP1, GTF2B, GTF2H4, GTF2IRD2, GTF3C4, H1-1, H2BC18, H2BC4, H3-3B, HABP4, HADH, HAMP, HAUS5, HCFC1, HDDC3, HEATR1, HEATR6, HEBP2, HEG1, HELQ, HEY1, HHAT, HIF1AN, HINT1, HIP1R, HIVEP3, HLA-DOB, HLA-DPB1, HLA-DQA2, HLA-DQB1, HLA-E, HLCS, HLF, HLX, HM13, HMBS, HMGA1, HMGB2, HMGXB3, HNRNPA1, HNRNPA1L3, HNRNPC, HNRNPF, HNRNPH1, HOMER2, HOXA1, HOXA2, HOXA3, HOXB2, HPCAL4, HSD17B12, HSF2, HSP90AB1, HSP90B1, HSPA1B, HSPA1L, HSPB1, HSPG2, HSPH1, HTR2B, HTT, HYAL1, ICA1L, ICAM5, ICOS, ICOSLG, ID1, IDH3A, IDNK, IDUA, IFFO2, IFNG, IFNGR1, IFNLR1, IFT172, IFT56, IKZF3, IL11RA, IL18RAP, IL21R, IL23A, IL27RA, IL2RB, IL4I1, ILF2, ILF3, ILKAP, IMMP2L, IMMT, INPP4B, INPP5E, INPP5F, INTS14, INTS2, IPO5, IPO7, IPO9, IQCB1, IQCN, IRAK2, IRF2BP2, IRF4, IRF6, IRGM, IRGQ, IRS1, ISYNA1, ITFG2, ITK, ITPR3, ITPRIPL1, ITSN1, JAG2, JAKMIP2, JAM3, JCAD, JDP2, JMJD7-PLA2G4B, JMY, JOSD1, JPH3, JUN, KANTR, KAT8, KCNA3, KCND3, KCNH2, KCNJ14, KCNK12, KCNK5, KCTD2, KCTD4, KCTD5, KCTD7, KDM1A, KDM2B, KDM5A, KDSR, KHNYN, KIAA0513, KIAA1191, KIAA1671, KIAA2013, KIF13B, KIF16B, KIF24, KIF5C, KIFC2, KIR2DL3, KIR2DS4, KLB, KLC2, KLF10, KLF12, KLF4, KLF6, KLF8, KLF9, KLHDC4, KLHL11, KLHL26, KLRC4, KMT2A, KPNA2, KRT1, KRT23, KRTCAP3, L3MBTL1, L3MBTL4, LAMC1, LAMTOR4, LANCL2, LARGE1, LARP1B, LARP7, LARS2, LAS1L, LASP1NB, LAT, LAX1, LCK, LDLR, LDLRAP1, LEF1, LEPROT, LGR6, LIG3, LILRB1, LIMD1, LIN54, LINGO3, LIPN, LLGL2, LMAN1, LMF1, LMLN, LMNA, LMNB2, LMO7, LNPK, LOC122539214, LPAR1, LPAR5, LPCAT4, LPIN1, LRBA, LRFN2, LRFN3, LRFN4, LRP3, LRPPRC, LRRC32, LRRC37A3, LRRC58, LRRC7, LRRC8C, LSR, LSS, LTA, LTBP4, LTK, LTV1, LUC7L, LUZP1, LY75-CD302, LY9, LYRM4, LZTR1, LZTS2, LZTS3, MAB21L2, MACF1, MADD, MAEA, MAF, MAGEE1, MAGI3, MAL, MAN1C1, MAN2A2, MAP1A, MAP3K12, MAP3K9, MAP4, MAP4K1, MAP4K3, MAP9, MAPK10, MAPK1IP1L, MAPK6, MAPK8, MAPKAPK3, MAPRE2, MARCHF9, MASP2, MAST4, MATN1, MBD4, MBOAT2, MBTPS1, MBTPS2, MCEMP1, MCF2L, MCF2L2, MCM3AP, MCOLN2, MDC1, MDFIC, MDN1, MED15, MED24, MED26, MEI1, MEMO1, MEN1, MEPCE, METAP2, METTL16, METTL22, METTL25B, METTL2A, MEX3C, MFGE8, MFHAS1, MFSD6, MIA2, MICOS10, MID2, MIER2, MIF4GD, MKRN2OS, MLLT3, MMAB, MMP24, MMP24OS, MORC2, MORC3, MORC4, MPP2, MPPE1, MPST, MRAS, MREG, MRM3, MRNIP, MRPL10, MRPL37, MRPL38, MRPL4, MRPL9, MRPS2, MRPS25, MRTFB, MRTO4, MSMO1, MTCL2, MTG1, MTMR8, MTR, MTRFR, MTRR, MTSS1, MTUS1, MTX3, MUC20, MUC6, MVB12A, MVD, MVK, MYADM, MYB, MYBBP1A, MYC, MYEF2, MYH11, MYL6, N4BP2, N4BP3, NAA15, NAA25, NAA40, NADSYN1, NAF1, NAP1L1, NAPRT, NAT10, NAV2, NAXE, NBEA, NBPF3, NCBP2, NCLN, NDFIP1, NDUFAF4, NEIL2, NEIL3, NEK7, NELFCD, NELL2, NEO1, NEU4, NF2, NFATC1, NFATC2, NFKBIA, NFKBIE, NFKBIL1, NGDN, NHERF1, NHP2, NICN1, NID2, NINJ2, NIPA1, NIPAL3, NISCH, NKG7, NKRF, NKX3-1, NLRC3, NMT2, NMUR1, NOB1, NOL4L, NOL9, NOM1, NOMO1, NONO, NOP2, NOP53, NOP56, NOP58, NPIPA1, NPIPA5, NPIPA6, NPIPA7, NPIPB12, NPM1, NPTXR, NR1D1, NR1D2, NR2C1, NR3C2, NR4A2, NRBP2, NRIP2, NRIP3, NRM, NRROS, NSD3, NSG1, NSMAF, NSUN2, NT5E, NUDT13, NUDT15, NUMA1, NUP188, NUP210, NUP214, NUP50, NUP88, NUTM2G, OAZ1, OBSCN, OCEL1, OCIAD2, OCLN, ODR4, OGFR, OGN, OLFML3, OPRL1, ORAI3, OSBP, OSBPL10, OSBPL3, OSBPL7, OSM, OSTM1, OTUB2, OTUD3, OTX1, OVGP1, OXA1L, OXNAD1, P2RX4, P2RX5, P2RX7, P2RY10, P2RY2, PABIR2, PABPC1, PABPC4, PACS2, PAIP2, PAN2, PARM1, PARN, PARP15, PARP6, PAWR, PAX5, PBX4, PCED1A, PCED1B, PCMTD1, PCSK7, PDCD6, PDCD7, PDE1B, PDE1C, PDE4C, PDE4D, PDE4DIP, PDE6B, PDGFRB, PDIA3, PDK1, PDLIM4, PEAK1, PEBP1, PEDS1, PELI2, PELP1, PER2, PEX12, PFKP, PGAM5, PGLS, PGM5, PHC1, PHC3, PHF10, PHF19, PHF23, PHF3, PHF5A, PHKG1, PHLDA1, PHLDB2, PHLDB3, PI4K2A, PIDD1, PIEZO1, PIGA, PIGL, PIK3C2B, PIK3IP1, PIN4, PINK1, PINLYP, PINX1, PITRM1, PJA1, PKD1, PLA2G15, PLAC8, PLAGL2, PLAT, PLAU, PLBD2, PLCD4, PLCE1, PLCG1, PLCL1, PLEKHA1, PLEKHA5, PLEKHG1, PLEKHG2, PLEKHG3, PLEKHG5, PLEKHH2, PLN, PLOD1, PLPP1, PLSCR3, PLXDC1, PLXNA1, PLXNA4, PLXND1, PNMA1, PNMA6A, PNOC, POGZ, POLD4, POLM, POLR1A, POLR1C, POLR1E, POLR1F, POLR2C, POLR2J, POLR2M, POLR3D, POLR3E, POU2AF1, PPAT, PPIG, PPIP5K1, PPM1A, PPP1CA, PPP1CB, PPP1R13B, PPP1R14B, PPP1R16B, PPP1R1A, PPP1R27, PPP1R35, PPP1R37, PPP1R3E, PPP1R9A, PPP2R5A, PPP3CC, PPP4C, PPP5C, PPRC1, PRDM15, PRDX5, PREB, PRELID1, PRKAR1A, PRKAR1B, PRKCA, PRKCH, PRKCQ, PRKCZ, PRKRA, PRKX, PRMT5, PRNP, PRODH, PROX2, PRPF19, PRPF38A, PRPF4, PRPF6, PRR12, PRR4, PRRC1, PRRT3, PRSS36, PRSS8, PTCH1, PTGES2, PTGIR, PTP4A3, PTPDC1, PTPN13, PTPRM, PUF60, PVR, PYCARD, PYROXD1, QRSL1, QTRT1, R3HDM4, RAB11FIP3, RAB15, RAB1B, RAB30, RAB31, RAB33A, RAB34, RAB35, RAB37, RAB40B, RAB5B, RAB6A, RAB8A, RABEPK, RACK1, RALBP1, RALGDS, RANBP9, RANGRF, RARG, RASA4, RASA4B, RASD1, RASGEF1B, RASGRF2, RASGRP1, RBBP9, RBKS, RBM12, RBM14, RBM19, RBM23, RBM33, RBM42, RBMX, RBMXL1, RCAN3, RCCD1, RCSD1, RENBP, RFLNB, RFTN1, RFTN2, RFX7, RGCC, RGL4, RGMB, RGPD5, RGPD6, RGS12, RGS16, RHD, RHOBTB2, RHOH, RILP, RILPL1, RIMKLB, RIOK1, RIPOR1, RMDN2, RMDN3, RNF125, RNF207, RNF222, RNF39, RNFT2, ROM1, RORA, RORC, RP9, RPAIN, RPAP1, RPAP3, RPGRIP1, RPL10, RPL10A, RPL14, RPL18, RPL3, RPL4, RPL5, RPLP0, RPLP1, RPLP2, RPN1, RPS16, RPS19, RPS19BP1, RPS26, RPS4X, RPS6KL1, RPS8, RPSA, RPTOR, RPUSD1, RPUSD4, RRP1B, RRS1, RSAD1, RSF1, RTKN2, RTL6, RTTN, RUBCNL, RUFY3, RUNX3, RUSF1, RXRB, RYR2, S100A10, S1PR2, S1PR4, SACK1D, SACS, SALL2, SAMD12, SAMSN1, SAP30L, SARM1, SARS2, SAV1, SBDS, SBK1, SCAMP3, SCAMP4, SCART1, SCFD1, SCML4, SCNN1D, SCUBE3, SDCCAG8, SDHA, SDHB, SDK2, SDR42E1, SEC22C, SEC31B, SEC62, SEC63, SEL1L3, SELENOP, SEMA4F, SENP5, SEPTIN1, SERPIND1, SERTAD1, SERTAD2, SERTAD3, SESN1, SETBP1, SETD5, SETD7, SETD9, SF3B3, SFMBT1, SFT2D2, SGMS1, SGPP2, SGSM1, SH2D2A, SH2D6, SH3BP5L, SH3PXD2A, SHISAL2A, SIDT1, SIGLEC7, SIK2, SIKE1, SIMC1, SIRPG, SIRT5, SKA3, SKAP2, SLAIN2, SLAMF1, SLAMF7, SLBP, SLC11A2, SLC12A7, SLC16A1, SLC16A7, SLC1A2, SLC20A1, SLC20A2, SLC25A23, SLC25A26, SLC25A33, SLC25A34, SLC25A36, SLC25A4, SLC25A42, SLC25A43, SLC26A11, SLC27A1, SLC29A2, SLC2A4RG, SLC30A4, SLC35A1, SLC35A5, SLC35B2, SLC35F2, SLC38A1, SLC38A10, SLC38A12, SLC39A6, SLC39A7, SLC41A1, SLC41A3, SLC46A3, SLC4A1AP, SLC4A5, SLC4A7, SLC60A1, SLC61A1, SLC67A2, SLC6A4, SLC7A1, SLC7A5, SLC7A6, SLCO4A1, SLF1, SLFN12, SLFN12L, SLFNL1, SLK, SMAD3, SMAD7, SMARCAL1, SMCR8, SMDT1, SMG6, SMIM8, SMN1, SMPD4, SMS, SMTN, SMYD5, SNAI1, SND1, SNED1, SNPH, SNRPA1, SNURF, SNX15, SNX6, SNX9, SOAT1, SORBS1, SORBS3, SORD, SPAG5, SPART, SPATA12, SPATA2, SPATA20, SPATA21, SPATA2L, SPATA31G1, SPDYE2, SPHK1, SPINT1, SPN, SPOCK2, SPON2, SPPL3, SPRED2, SPRY1, SPSB3, SPTAN1, SPTBN1, SQLE, SREBF2, SRM, SRP19, SRP68, SRPRB, SRSF1, SRSF7, SSBP4, SSPN, SSRP1, SSU72, ST3GAL5, ST6GAL1, ST6GALNAC6, ST7L, STAG3, STARD4, STARD7, STARD9, STAT4, STAU2, STING1, STK17A, STK26, STRC, STUM, STX10, STX1A, STX2, STX6, STYXL1, SULT1A1, SUMO2, SUN1, SUPT5H, SUPV3L1, SYDE2, SYNGAP1, SYNGR1, SYNJ2BP, SYNM, SYNPO, SYTL3, TAF12, TAF4B, TAMALIN, TANC1, TANGO2, TANGO6, TBC1D10C, TBC1D4, TBC1D9B, TBL1XR1, TCAF2, TCEA2, TCEANC2, TCERG1, TCF12, TCF7, TCF7L1, TCHP, TCOF1, TDP1, TDP2, TDRKH, TEDDM1, TENM1, TENT4A, TERF2, TESPA1, TEX10, TEX14, TFAP2E, TGFB3, TGFBR3, TGIF2-RAB5IF, TGM1, TGM3, THEM4, THOC1, THOC7, THUMPD3, TIAL1, TIAM1, TICAM1, TIGD1, TIGD3, TIGIT, TIMM17B, TIMM44, TINF2, TIPE1, TLE2, TLE5, TM2D3, TMA7B, TMEM109, TMEM115, TMEM120B, TMEM123, TMEM163, TMEM170B, TMEM185B, TMEM242, TMEM252, TMEM41A, TMEM42, TMEM45B, TMEM52B, TMEM86A, TMEM94, TMIGD2, TMSB15B, TMTC1, TMTC4, TMX4, TNF, TNFAIP3, TNFRSF10A, TNFRSF10B, TNFRSF12A, TNFRSF18, TNFRSF25, TNFSF9, TNIK, TNK1, TNRC6A, TNRC6C, TNS3, TOE1, TOGARAM2, TOMM40, TOP1MT, TOPORS, TOR4A, TOX2, TP53BP1, TP53BP2, TPD52, TPPP, TPPP3, TRABD2A, TRAF1, TRAF4, TRAF5, TRAM2, TRAPPC2B, TRAPPC5, TRAPPC6B, TRIB2, TRIM27, TRIM3, TRIM32, TRIM44, TRIM62, TRIM65, TRIO, TRIR, TRMT1, TRMT112, TRMT61B, TRPS1, TRRAP, TSFM, TSHZ1, TSHZ2, TSLIG3B, TSN, TSPAN13, TSPAN18, TSPYL2, TSPYL4, TSPYL5, TSR1, TSSC4, TSSK6, TST, TSTD1, TTC1, TTC19, TTC23, TTC24, TTC28, TTC39B, TTC39C, TTC7A, TTF2, TUBB2A, TUBE1, TUBG2, TULP4, TVP23A, TXK, TXLNG, TXNDC11, UBAP1L, UBAP2, UBE2G1, UBE2G2, UBE2V1, UBL7, UBTD1, UBXN7, UCKL1, UCP2, UGGT2, ULK3, UNC45A, UNC50, UPB1, UQCC4, UQCC6, URB1, URB2, USP1, USP10, USP11, USP19, USP21, USP36, USP38, USP40, USP47, UTP15, UTP25, UTS2, VAC14, VAMP7, VANGL1, VAPA, VARS1, VASN, VCF1, VEZT, VIPR1, VMA21, VPS35, VSIG4, WARS2, WDR1, WDR20, WDR25, WDR27, WDR36, WDR45, WDR75, WFS1, WHAMM, WNT10A, WNT10B, WNT2B, WNT4, WWC1, XKR3, XKR6, XPNPEP1, XPO1, XPO4, XPOT, YARS1, YARS2, YJEFN3, YPEL1, YTHDC2, YY1, ZAP70, ZBED1, ZBED2, ZBED4, ZBTB10, ZBTB11, ZBTB21, ZBTB39, ZBTB4, ZBTB40, ZBTB43, ZBTB5, ZC3H12B, ZC3H12D, ZC3H6, ZC3H7B, ZCCHC10, ZDBF2, ZDHHC11, ZDHHC16, ZDHHC5, ZDHHC8, ZEB2, ZFP41, ZFP57, ZFYVE28, ZFYVE9, ZHX3, ZKSCAN8, ZNF10, ZNF107, ZNF121, ZNF14, ZNF142, ZNF18, ZNF200, ZNF260, ZNF263, ZNF267, ZNF273, ZNF275, ZNF317, ZNF318, ZNF331, ZNF337, ZNF354B, ZNF37A, ZNF385A, ZNF430, ZNF433, ZNF483, ZNF485, ZNF487, ZNF512B, ZNF513, ZNF529, ZNF540, ZNF548, ZNF554, ZNF565, ZNF571, ZNF574, ZNF575, ZNF589, ZNF618, ZNF621, ZNF628, ZNF639, ZNF641, ZNF644, ZNF646, ZNF664, ZNF672, ZNF682, ZNF683, ZNF70, ZNF708, ZNF711, ZNF74, ZNF76, ZNF775, ZNF783, ZNF784, ZNF789, ZNF804A, ZNF830, ZNF831, ZNF891, ZRANB2, ZSCAN18, ZSWIM5, ZXDA, ZXDB

Column: 41467_2025_56848_MOESM4_ESM.xlsx-Sheet1-Unnamed_1
Genes (1898): AARS2, AASS, ABAT, ABCA2, ABCA3, ABCB8, ABCF1, ABHD12, ABHD13, ABHD14B, ABHD16B, ABI2, ABL1, ABLIM1, ABLIM3, ABRAXAS2, ABTB1, ACACA, ACAD11, ACAN, ACKR4, ACSS2, ACVR1, ACVR1C, ACVR2B, ADAM12, ADAM20, ADAM22, ADAM8, ADAMTS10, ADAP1, ADAT2, ADCY1, ADCY3, ADCY9, ADD2, ADGRF3, ADHFE1, ADRA2B, ADRB1, ADTRP, AEBP1, AEN, AFAP1, AFF3, AFG2A, AGAP2, AGAP6, AGAP9, AGBL3, AGK, AHDC1, AHI1, AHNAK, AHR, AKAP1, AKAP6, AKT1, AKT1S1, ALDH4A1, ALDH9A1, ALS2CL, AMACR, AMD1, AMER1, AMFR, AMIGO2, ANGEL1, ANGPT1, ANGPTL6, ANK3, ANKDD1A, ANKMY1, ANKRD13B, ANKRD16, ANKRD28, ANKRD36B, ANKRD36C, ANKRD39, ANKRD40, ANKRD61, ANKS3, ANO8, ANO9, AP3M2, APBA2, APBB1, APBB3, APMAP, APOL3, APRT, AREG, ARF3, ARF5, ARHGAP35, ARHGAP4, ARHGAP44, ARHGEF28, ARHGEF9, ARID1A, ARID5A, ARID5B, ARK2C, ARL16, ARL17A, ARL4C, ARL6IP6, ARPC1B, ARPC3, ARPC4, ARPC5L, ARRB1, ARSG, ASH2L, ASIC3, ASPRV1, ASTL, ASTN2, ATF1, ATF7IP2, ATG14, ATG16L1, ATN1, ATOH8, ATP10A, ATP13A2, ATP13A3, ATP1A1, ATP2A2, ATP2B4, ATP6AP2, ATP6V0E2, ATP8B1, ATP8B2, ATRN, ATXN3, ATXN7L3, AURKAIP1, AUTS2, AXIN2, B3GAT1, B4GALT1, BABAM2, BACE1, BACH2, BAG3, BAIAP2L1, BCAP31, BCAS4, BCKDK, BCL11B, BCL2, BCL9L, BEGAIN, BEX2, BHLHE40, BICDL1, BID, BIRC2, BIVM-ERCC5, BLOC1S2, BLTP3A, BMI1, BMS1, BNC2, BNIP1, BOD1, BORCS6, BRCA2, BRMS1, BRMS1L, BTBD18, BTBD9, BTG2, BTG3, BUD23, C11orf42, C11orf71, C18orf32, C1D, C1orf35, C1orf56, C2orf92, C6orf47, CA1, CA11, CA5B, CAAP1, CABP4, CACNA1F, CACNA1I, CALD1, CAMK1G, CAMK2D, CAMK4, CAMSAP2, CAPN2, CARD11, CARD14, CASK, CASP9, CAST, CATSPER2, CBS, CBX1, CCDC107, CCDC126, CCDC134, CCDC18, CCDC180, CCDC184, CCDC50, CCDC6, CCDC66, CCDC71L, CCDC85C, CCDC88C, CCDC97, CCL3, CCL3L3, CCL5, CCNB1IP1, CCND2, CCNE1, CCNP, CCNYL1, CCR4, CCR6, CCR7, CCT4, CCT5, CCZ1, CD151, CD160, CD19, CD2, CD22, CD247, CD28, CD2BP2, CD320, CD3E, CD3G, CD40, CD40LG, CD44, CD5, CD6, CD7, CD72, CD80, CD83, CD84, CD96, CD99, CDC14A, CDC25B, CDC25C, CDC34, CDC42BPG, CDH23, CDIPT, CDK6, CDKN1A, CDKN1B, CDON, CEBPA, CEBPD, CEBPG, CELSR2, CELSR3, CENATAC, CENPC, CEP126, CEP170B, CEP290, CEP43, CEP78, CEP95, CFAP20, CFAP210, CFAP410, CFAP92, CFD, CFL2, CHADL, CHCHD3, CHD3, CHEK1, CHIC2, CHRM5, CHRNG, CHST2, CHST7, CIAO2A, CIITA, CISD1, CISD3, CITED2, CIZ1, CLCC1, CLCN6, CLDN2, CLIC2, CLIP4, CLMN, CLN3, CLN5, CLTB, CLTCL1, CLU, CMTM6, CNOT12, CNOT9, CNPY3, CNTLN, CNTNAP1, CNTNAP2, COA7, COL4A6, COL6A1, COL6A2, COLQ, COMMD5, COMMD9, COPE, COPS7B, COQ10A, COQ8A, COQ8B, CORO1A, COX7B, COXFA4L3, CPTP, CRADD, CRCP, CREB1, CRIM1, CRIP2, CRIP3, CRK, CRLF1, CRLF3, CRTAM, CRTC3, CRY1, CRY2, CSF1R, CSNK1E, CSNK1G2, CSNK2A2, CSTB, CSTPP1, CTAGE4, CTPS1, CTSW, CUL7, CUTA, CXCL6, CXCR3, CXCR5, CXCR6, CYB5R5, CYBA, CYBC1, CYCS, CYP4V2, CYP51A1, CYTH2, DBNDD1, DBNL, DCAF1, DCBLD1, DCHS1, DDB2, DDHD2, DDX19A, DDX20, DDX24, DDX31, DDX39A, DDX47, DDX51, DDX52, DDX55, DEGS1, DEK, DENND11, DENND4C, DGCR6, DGKE, DGKH, DHCR24, DHRS13, DHRS3, DHRSX, DHX30, DHX35, DHX37, DHX57, DIS3L2, DISP1, DKC1, DKK3, DLEC1, DLG1, DLG3, DLGAP5, DMPK, DNAAF1, DNAAF9, DNAH14, DNAJB12, DNAJB13, DNAJB5, DNAJB7, DNAJC18, DNAJC25-GNG10, DNAJC27, DNAJC5, DNAJC9, DNAL4, DNHD1, DNM1L, DNMBP, DOCK10, DOCK9, DOK6, DOP1B, DORIP1, DPAGT1, DPH1, DPH7, DPP4, DPP7, DPP9, DRC2, DROSHA, DTX1, DTX3, DUSP10, DUSP23, DUSP5, DUSP8, DXO, DYNC1H1, DYNLL2, DYRK2, E2F4, EAPP, EBF4, ECHDC1, EDA, EDC3, EEF1A1, EEFSEC, EEIG1, EFHB, EHD4, EI24, EIF2AK3, EIF2B5, EIF3F, EIF4E3, EIF5A, EIF5A2, ELK4, ELMO1, ELOB, ELOVL1, ELOVL5, ELOVL6, ELP2, EMC1, EML2, EML4, EML5, EMP1, ENGASE, ENO2, ENOSF1, ENTPD6, ENTREP2, EOLA1, EP400, EPB41L2, EPB41L4A, EPHB4, ERCC5, EREG, ERF, ERFE, ERI1, ERI2, ERLIN1, ERP27, ERVFRD-1, ERVK3-1, ETS1, EVA1B, EVA1C, EVL, EXOG, EXOSC10, EXOSC2, EXOSC6, EXTL3, EYA3, EYS, EZH2, EZR, F2RL2, F3, F8, F8A2, FAAH2, FAM117B, FAM120C, FAM131A, FAM153A, FAM156A, FAM167A, FAM174A, FAM20A, FAM217A, FAM220A, FAM222A, FAM222B, FAM229A, FAM32A, FAM3C, FAM43A, FAM53C, FAM89B, FAN1, FANCB, FARS2, FASN, FASTKD5, FBXL2, FBXO10, FBXO25, FBXO32, FBXO38, FBXO41, FBXO44, FCF1, FCGRT, FCHO2, FCRL1, FCRL3, FCRL5, FCSK, FEZ2, FGD1, FGFBP2, FGGY, FHIP2B, FHL1, FHL2, FIGNL1, FILIP1L, FIP1L1, FITM2, FKBP11, FKBP14, FKBP8, FKBPL, FKTN, FLI1, FLT3LG, FLYWCH1, FMN1, FMNL3, FNBP4, FOSB, FOXK1, FOXP4, FOXRED2, FPGS, FPGT-TNNI3K, FRMD8, FRMPD3, FTL, FURIN, FUT4, FXYD5, FYCO1, FYN, FZD3, G6PC3, GABARAPL1, GABBR1, GALNT12, GALT, GARIN4, GAS6, GATA3, GCC1, GCN1, GCNT1, GDF11, GDPD5, GEM, GEMIN8, GFUS, GGA2, GGH, GID8, GIN1, GLCE, GLIPR2, GMPR2, GNAO1, GNAZ, GNB5, GNE, GNPTAB, GOLGA6L9, GOLGA8A, GOLGA8B, GOLPH3, GORAB, GORASP2, GOSR2, GPAT2, GPER1, GPKOW, GPM6B, GPR162, GPR174, GPR18, GPR180, GPR27, GPR52, GPR68, GPR84, GPRASP1, GPRIN3, GRAMD2B, GRIN2C, GRK6, GRTP1, GTF2B, GTF2H4, GTF2IRD2, GTF3C4, H1-1, H2AC19, H2BC18, H2BC3, H3-3B, H4C14, HABP4, HADH, HAMP, HAUS5, HCFC1, HDDC3, HEATR1, HEATR6, HEATR9, HEBP2, HEG1, HELQ, HEY1, HHAT, HIF1AN, HINT1, HIP1R, HIVEP3, HLA-DOB, HLA-DPB1, HLA-DQA2, HLA-DQB1, HLA-E, HLCS, HLF, HLX, HM13, HMBS, HMGA1, HMGB2, HMGXB3, HNRNPA1, HNRNPA1L3, HNRNPC, HNRNPF, HNRNPH1, HOMER2, HOXA1, HOXA2, HOXA3, HOXB2, HPCAL4, HSD17B12, HSF2, HSP90AB1, HSP90B1, HSPA1B, HSPA1L, HSPB1, HSPG2, HSPH1, HTR2B, HTT, HYAL1, ICA1L, ICAM5, ICOS, ICOSLG, ID1, IDH3A, IDNK, IDUA, IFFO2, IFNG, IFNGR1, IFNLR1, IFT172, IFT56, IKBKG, IKZF3, IL11RA, IL18RAP, IL21R, IL23A, IL27RA, IL2RB, IL4I1, ILF2, ILF3, ILKAP, IMMP2L, IMMT, INPP4B, INPP5E, INPP5F, INTS14, INTS2, IPO5, IPO7, IPO9, IQCB1, IQCN, IRAK2, IRF2BP2, IRF4, IRF6, IRGM, IRGQ, IRS1, ISYNA1, ITFG2, ITK, ITPR3, ITPRIPL1, ITSN1, JAG2, JAKMIP2, JAM3, JCAD, JDP2, JMJD7-PLA2G4B, JMY, JOSD1, JPH3, JUN, KANTR, KAT8, KCNA3, KCND3, KCNH2, KCNJ14, KCNK12, KCNK5, KCTD2, KCTD4, KCTD5, KCTD7, KDM1A, KDM2B, KDM5A, KDSR, KHNYN, KIAA0513, KIAA1191, KIAA1671, KIAA2013, KIF13B, KIF16B, KIF24, KIF5C, KIFC2, KIR2DL3, KIR2DS4, KLB, KLC2, KLF10, KLF12, KLF4, KLF6, KLF8, KLF9, KLHDC4, KLHL11, KLHL26, KLRC4, KMT2A, KPNA2, KRT1, KRT23, KRTCAP3, L3MBTL1, L3MBTL4, LAMC1, LAMTOR4, LANCL2, LARGE1, LARP1B, LARP7, LARS2, LAS1L, LASP1NB, LAT, LAX1, LCK, LDLR, LDLRAP1, LEF1, LEPROT, LGR6, LIG3, LILRB1, LIMD1, LIN54, LINGO3, LIPN, LLGL2, LMAN1, LMF1, LMLN, LMNA, LMNB2, LMO7, LNPK, LOC102723407, LPAR1, LPAR5, LPCAT4, LPIN1, LRBA, LRFN2, LRFN3, LRFN4, LRP3, LRPPRC, LRRC32, LRRC37A3, LRRC58, LRRC7, LRRC8C, LSR, LSS, LTA, LTBP4, LTK, LTV1, LUC7L, LUZP1, LY75-CD302, LY9, LYRM4, LZTR1, LZTS2, MAB21L2, MACF1, MADD, MAEA, MAF, MAGEE1, MAGI3, MAGIX, MAL, MAN1C1, MAN2A2, MAP1A, MAP3K12, MAP3K9, MAP4, MAP4K1, MAP4K3, MAP9, MAPK10, MAPK1IP1L, MAPK6, MAPK8, MAPKAPK3, MAPRE2, MARCHF9, MASP2, MAST4, MATN1, MBD4, MBOAT2, MBTPS1, MBTPS2, MCEMP1, MCF2L, MCF2L2, MCM3AP, MCOLN2, MDC1, MDFIC, MDN1, MED15, MED24, MED26, MEI1, MEMO1, MEN1, MEPCE, METAP2, METTL16, METTL22, METTL25B, METTL2A, MEX3C, MFGE8, MFHAS1, MFSD6, MIA2, MICOS10, MID2, MIER2, MIF4GD, MKRN2OS, MLLT3, MLLT6, MMAB, MMP23B, MMP24, MMP24OS, MORC2, MORC3, MORC4, MPP2, MPPE1, MPST, MRAS, MREG, MRM3, MRNIP, MRPL10, MRPL37, MRPL38, MRPL4, MRPL9, MRPS2, MRPS25, MRTFB, MRTO4, MSMO1, MTCL2, MTG1, MTMR8, MTR, MTRFR, MTRR, MTSS1, MTUS1, MTX3, MUC20, MUC6, MVB12A, MVD, MVK, MYADM, MYB, MYBBP1A, MYC, MYEF2, MYH11, MYL6, MYO19, N4BP2, N4BP3, NAA15, NAA25, NAA40, NADSYN1, NAF1, NAP1L1, NAPRT, NAT10, NAV2, NAXE, NBEA, NBL1, NBPF3, NCBP2, NCLN, NCOA4, NDFIP1, NDUFAF4, NEIL2, NEIL3, NEK7, NELFCD, NELL2, NEO1, NEU4, NF2, NFATC1, NFATC2, NFKBIA, NFKBIE, NFKBIL1, NGDN, NHERF1, NHP2, NICN1, NID2, NINJ2, NIPA1, NIPAL3, NISCH, NKG7, NKRF, NKX3-1, NLRC3, NMT2, NMUR1, NOB1, NOL12, NOL4L, NOL9, NOM1, NOMO1, NONO, NOP2, NOP53, NOP56, NOP58, NPIPA1, NPIPA5, NPIPA7, NPIPB3, NPM1, NPTXR, NR1D1, NR1D2, NR2C1, NR3C2, NR4A2, NRBP2, NRIP2, NRIP3, NRM, NRROS, NSD3, NSMAF, NSUN2, NT5E, NUDT13, NUDT15, NUMA1, NUP188, NUP210, NUP214, NUP50, NUP88, NUTM2G, OAZ1, OBSCN, OCEL1, OCIAD2, OCLN, ODR4, OGFR, OGN, OLFML3, OPRL1, ORAI3, OSBP, OSBPL10, OSBPL3, OSBPL7, OSM, OSTM1, OTUB2, OTUD3, OTUD7B, OTX1, OVGP1, OXA1L, OXNAD1, P2RX4, P2RX5, P2RX7, P2RY10, P2RY2, PABIR2, PABPC1, PABPC4, PACS2, PAGR1, PAIP2, PAN2, PARM1, PARN, PARP15, PARP6, PAWR, PAX5, PBX4, PCED1A, PCED1B, PCMTD1, PCSK7, PDCD6, PDCD7, PDE1B, PDE1C, PDE4C, PDE4D, PDE4DIP, PDE6B, PDGFRB, PDIA3, PDK1, PDLIM4, PEAK1, PEBP1, PEDS1, PELI2, PELP1, PER2, PEX12, PFKP, PGAM5, PGLS, PGM5, PHC1, PHC3, PHF10, PHF19, PHF23, PHF3, PHF5A, PHKG1, PHLDA1, PHLDB2, PHLDB3, PI4K2A, PIDD1, PIEZO1, PIGA, PIGL, PIGW, PIK3C2B, PIK3IP1, PIN4, PINK1, PINLYP, PINX1, PITRM1, PJA1, PKD1, PLA2G15, PLAC8, PLAGL2, PLAT, PLAU, PLBD2, PLCD4, PLCE1, PLCG1, PLCL1, PLEKHA1, PLEKHA5, PLEKHG1, PLEKHG2, PLEKHG3, PLEKHG5, PLEKHH2, PLN, PLOD1, PLPP1, PLXDC1, PLXNA1, PLXNA4, PLXND1, PNMA1, PNMA6A, PNOC, POGZ, POLD4, POLM, POLR1A, POLR1C, POLR1E, POLR1F, POLR2C, POLR2J, POLR2M, POLR3D, POLR3E, POU2AF1, PPAT, PPIG, PPIP5K1, PPM1A, PPP1CA, PPP1CB, PPP1R13B, PPP1R14B, PPP1R16B, PPP1R1A, PPP1R27, PPP1R35, PPP1R37, PPP1R3E, PPP1R9A, PPP2R5A, PPP3CC, PPP4C, PPP5C, PPRC1, PRDM15, PRDX5, PREB, PRELID1, PRKAR1A, PRKAR1B, PRKCA, PRKCH, PRKCQ, PRKCZ, PRKRA, PRKX, PRMT5, PRNP, PRODH, PROX2, PRPF19, PRPF38A, PRPF4, PRPF6, PRR12, PRR4, PRRC1, PRRC2B, PRRT3, PRSS36, PRSS8, PTCH1, PTGES2, PTGIR, PTP4A3, PTPDC1, PTPN13, PTPRM, PUF60, PVR, PYCARD, PYROXD1, QRSL1, QTRT1, R3HDM4, RAB11FIP3, RAB15, RAB1B, RAB30, RAB31, RAB33A, RAB34, RAB35, RAB37, RAB40B, RAB5B, RAB6A, RAB8A, RABEPK, RACK1, RALBP1, RALGDS, RANBP9, RANGRF, RARG, RASA4, RASA4B, RASD1, RASGEF1B, RASGRF2, RASGRP1, RBBP9, RBKS, RBM12, RBM14, RBM19, RBM23, RBM33, RBM42, RBMX, RBMXL1, RCAN3, RCCD1, RCSD1, RENBP, RFLNB, RFTN1, RFTN2, RFX7, RGCC, RGL4, RGMB, RGPD5, RGPD6, RGS12, RGS16, RHD, RHOBTB2, RHOH, RILP, RILPL1, RIMKLB, RIOK1, RIPOR1, RMDN2, RMDN3, RNF125, RNF207, RNF222, RNF39, RNFT2, ROM1, RORA, RORC, RP9, RPAIN, RPAP1, RPAP3, RPGRIP1, RPL10, RPL10A, RPL14, RPL18, RPL3, RPL4, RPL5, RPLP0, RPLP1, RPLP2, RPN1, RPS16, RPS19, RPS19BP1, RPS26, RPS4X, RPS4Y2, RPS6KL1, RPS8, RPSA, RPTOR, RPUSD1, RPUSD4, RRP1B, RRS1, RSAD1, RSF1, RTKN2, RTL6, RTTN, RUBCNL, RUFY3, RUNX3, RUSF1, RXRB, RYR2, S100A10, S1PR2, S1PR4, SACK1D, SACS, SALL2, SAMD12, SAMSN1, SAP30L, SARM1, SARS2, SAV1, SBDS, SBK1, SCAMP3, SCAMP4, SCFD1, SCML4, SCNN1D, SCUBE3, SDCCAG8, SDHA, SDHB, SDK2, SDR42E1, SEC22C, SEC31B, SEC62, SEC63, SEL1L3, SELENOP, SEMA4F, SENP5, SEPTIN1, SERPIND1, SERTAD1, SERTAD2, SERTAD3, SESN1, SETBP1, SETD5, SETD7, SETD9, SF3B3, SFMBT1, SFT2D2, SGMS1, SGPP2, SGSM1, SH2D2A, SH2D6, SH3BP5L, SH3PXD2A, SHISAL2A, SIDT1, SIGLEC7, SIK2, SIKE1, SIMC1, SIRPG, SIRT5, SKA3, SKAP2, SLAIN2, SLAMF1, SLAMF7, SLBP, SLC11A2, SLC12A7, SLC16A1, SLC16A7, SLC1A2, SLC20A1, SLC20A2, SLC25A23, SLC25A26, SLC25A33, SLC25A34, SLC25A36, SLC25A4, SLC25A42, SLC25A43, SLC26A11, SLC27A1, SLC29A2, SLC2A4RG, SLC30A4, SLC35A1, SLC35A5, SLC35B2, SLC35F2, SLC38A1, SLC38A10, SLC38A12, SLC39A6, SLC39A7, SLC41A1, SLC41A3, SLC46A3, SLC4A1AP, SLC4A5, SLC4A7, SLC60A1, SLC61A1, SLC67A2, SLC6A4, SLC7A1, SLC7A5, SLC7A6, SLCO4A1, SLF1, SLFN12, SLFN12L, SLFNL1, SLK, SMAD3, SMAD7, SMARCAL1, SMCR8, SMDT1, SMG6, SMIM8, SMN1, SMPD4, SMS, SMTN, SMYD5, SNAI1, SND1, SNED1, SNPH, SNRPA1, SNX15, SNX6, SNX9, SOAT1, SORBS1, SORBS3, SORD, SPAG5, SPART, SPATA12, SPATA2, SPATA20, SPATA21, SPATA2L, SPATA31G1, SPDYE2, SPDYE6, SPHK1, SPINT1, SPN, SPOCK2, SPON2, SPPL3, SPRED2, SPRY1, SPSB3, SPTAN1, SPTBN1, SQLE, SREBF2, SRM, SRP19, SRP68, SRPRB, SRSF1, SRSF7, SSBP4, SSPN, SSRP1, SSU72, ST3GAL5, ST6GAL1, ST6GALNAC6, ST7L, STAG3, STARD4, STARD7, STARD9, STAT4, STAU2, STING1, STK17A, STRC, STUM, STX10, STX1A, STX2, STX6, STYXL1, SULT1A1, SUMO2, SUN1, SUPT5H, SUPV3L1, SYDE2, SYNGAP1, SYNGR1, SYNJ2BP, SYNM, SYNPO, SYTL3, TADA2A, TAF12, TAF4B, TAMALIN, TANC1, TANGO2, TANGO6, TBC1D10C, TBC1D4, TBC1D9B, TBL1XR1, TCAF2, TCEA2, TCEANC2, TCERG1, TCF12, TCF7, TCF7L1, TCHP, TCOF1, TDP1, TDP2, TDRKH, TEDDM1, TENM1, TENT4A, TERF2, TESPA1, TEX10, TEX14, TFAP2E, TGFB3, TGFBR3, TGIF2-RAB5IF, TGM1, TGM3, THEM4, THOC1, THOC7, THUMPD3, TIAL1, TIAM1, TICAM1, TIGD1, TIGD3, TIGIT, TIMM17B, TIMM44, TINF2, TIPE1, TLE2, TLE5, TM2D3, TMC6, TMEM109, TMEM115, TMEM120B, TMEM123, TMEM163, TMEM170B, TMEM185B, TMEM242, TMEM252, TMEM41A, TMEM42, TMEM45B, TMEM52B, TMEM86A, TMEM94, TMIGD2, TMSB15B, TMTC1, TMTC4, TMX4, TNF, TNFAIP3, TNFRSF10A, TNFRSF10B, TNFRSF12A, TNFRSF18, TNFRSF25, TNFSF9, TNIK, TNK1, TNRC6A, TNRC6C, TNS3, TOE1, TOGARAM2, TOMM40, TOP1MT, TOPORS, TOR4A, TOX2, TP53BP1, TP53BP2, TPD52, TPPP, TPPP3, TRABD2A, TRAF1, TRAF4, TRAF5, TRAM2, TRAPPC5, TRAPPC6B, TRIB2, TRIM27, TRIM3, TRIM32, TRIM44, TRIM62, TRIM65, TRIO, TRIR, TRMT1, TRMT112, TRMT61B, TRPS1, TRRAP, TSFM, TSHZ1, TSHZ2, TSLIG3B, TSN, TSPAN13, TSPAN18, TSPYL2, TSPYL4, TSPYL5, TSR1, TSSC4, TSSK6, TST, TSTD1, TTC1, TTC19, TTC23, TTC24, TTC28, TTC39B, TTC39C, TTC7A, TTF2, TUBB2A, TUBE1, TUBG2, TULP4, TVP23A, TXK, TXLNG, TXNDC11, UBAP1L, UBAP2, UBE2G1, UBE2G2, UBE2V1, UBL7, UBTD1, UBXN7, UCKL1, UCP2, UGGT2, ULK3, UNC45A, UNC50, UPB1, UQCC4, UQCC6, URB1, URB2, USP1, USP10, USP11, USP19, USP21, USP36, USP38, USP40, USP47, UTP15, UTP25, UTS2, VAC14, VAMP7, VANGL1, VAPA, VARS1, VASN, VCF1, VEZT, VIPR1, VMA21, VPS35, VSIG4, WARS2, WDR1, WDR20, WDR25, WDR27, WDR36, WDR45, WDR75, WFS1, WHAMM, WNT10A, WNT10B, WNT2B, WNT4, WWC1, XKR3, XKR6, XPNPEP1, XPO1, XPO4, XPOT, YARS1, YARS2, YJEFN3, YPEL1, YTHDC2, YY1, ZAP70, ZBED1, ZBED2, ZBED4, ZBTB10, ZBTB11, ZBTB21, ZBTB39, ZBTB4, ZBTB40, ZBTB43, ZBTB5, ZC3H12B, ZC3H12D, ZC3H6, ZC3H7B, ZCCHC10, ZDBF2, ZDHHC11, ZDHHC16, ZDHHC5, ZDHHC8, ZEB2, ZFP41, ZFP57, ZFYVE28, ZFYVE9, ZHX3, ZKSCAN8, ZNF10, ZNF107, ZNF121, ZNF14, ZNF142, ZNF18, ZNF200, ZNF260, ZNF263, ZNF267, ZNF273, ZNF275, ZNF317, ZNF318, ZNF331, ZNF337, ZNF354B, ZNF37A, ZNF385A, ZNF430, ZNF433, ZNF483, ZNF485, ZNF487, ZNF512B, ZNF513, ZNF529, ZNF540, ZNF548, ZNF554, ZNF565, ZNF571, ZNF574, ZNF575, ZNF589, ZNF618, ZNF621, ZNF628, ZNF639, ZNF641, ZNF644, ZNF646, ZNF664, ZNF672, ZNF682, ZNF683, ZNF70, ZNF708, ZNF711, ZNF74, ZNF76, ZNF775, ZNF783, ZNF784, ZNF789, ZNF804A, ZNF830, ZNF831, ZNF891, ZRANB2, ZSCAN18, ZSWIM5, ZXDA, ZXDB
